Source: Rummagene, which extracts columns of genes from supplementary tables. Genes are given as human symbols even where the study used another organism, and not in the table's order.

Genes (7): F8 ATP5PF F9 F7 F3 F2 F5
Column: ISRN2014-281376.nxml--Formulation
Caption: The physical evaluation parameters of MCZ fast dissolving tablets were shown in **Table 3**  Evaluation of fast dissolving tablets prepared by sublimation methodF1F2F3F4F5F6F7F8F9

Paper: PMC4897533
